Source: Rummagene, which extracts columns of genes from supplementary tables. Genes are given as human symbols even where the study used another organism, and not in the table's order.

Genes (5): CAV1, CCL2, CCN2, IL6, TIMP1
Column: v1.xml-Table_5-Unnamed_0; v1.xml-Table_7-Unnamed_0

Genes (5): CALB1, CLU, HAVCR1, TIMP1, VEGFA
Column: v1.xml-Table_6-Unnamed_0; v1.xml-Table_8-Unnamed_0

Paper: PMC9904414
